Paper: PMC9822106 (part 3 of 178)
Source: Rummagene, which extracts columns of genes from supplementary tables. Genes are given as human symbols even where the study used another organism, and not in the table's order.

Column: pcbi.1010761.s009.xlsx-Endo_GEMs-V114
Genes (27): CRYAB, APOD, TYMP, TINAGL1, PGM2L1, CDH11, MAGEH1, SOCS3, CTSG, SMG7, GAPDH, COL4A1, AHNAK2, PIK3R3, STX3, CDC42EP4, FCMR, BCL11A, MMP3, LAMC1, TIMP3, EXOSC6, HELLS, IFI6, MICU2, C1S, RASD1

Column: pcbi.1010761.s009.xlsx-Endo_GEMs-V115
Genes (27): DPF3, BEX3, SNAI2, RNF19B, NR4A1, ADAP2, TXNIP, APPL1, HSP90AA1, MPZL2, AREG, PTMA, KLRK1, PBX2, GTF2B, GCNT4, STARD3, ACTA2, LGALS1, ZNF407, COL1A2, S100A2, THBS2, MARCKS, RPL23A, GPR146, MMP2

Column: pcbi.1010761.s009.xlsx-Endo_GEMs-V116
Genes (28): ZNF468, ZFAT, CPA3, SPRR3, PRKCQ, CDH13, CCDC80, ZBP1, PIP, IFI27, CD59, FTL, CCDC28A, GRB10, IGFBP7, BCL3, PPM1F, ADRB2, MATK, BPGM, MMP1, PHF12, PRPF18, SYNJ2BP, ATP11A, TMPRSS11E, ECE1, IL3RA

Column: pcbi.1010761.s009.xlsx-Endo_GEMs-V117
Genes (23): TTC13, STAB1, SLC43A2, RHOJ, SYT15, TUBB4B, LRRC15, MT2A, RGS4, MSMB, TMPRSS11A, DDIT4, HSPA1B, EGFL6, KMT5C, VCAN, CNN3, CLDN5, CD69, ZNF592, HACD1, IGF2, SOX18

Column: pcbi.1010761.s009.xlsx-Endo_GEMs-V118
Genes (27): ZNF80, PLPP3, TMEM71, LDLR, SWT1, ETV7, KRT81, SAT1, SLC40A1, CPA5, CLIC5, ST6GALNAC6, KRT18, CDKN3, IFITM3, TXNIP, MMP25, SCG5, COL4A2, RBM22, CKLF, MEFV, GATA2, CD1D, AKR1C2, SGSH, SPNS2

Column: pcbi.1010761.s009.xlsx-Endo_GEMs-V119
Genes (27): ACKR4, LMO2, ABL2, DENND2D, CDK1, SNX9, COL18A1, PDLIM1, ZBTB43, MT2A, SUGCT, ACSL1, CDKN2D, GIMAP6, CD300E, DKK1, PDE2A, CTSG, CMKLR1, SH2D2A, FABP4, IL1R1, C1S, BACE2, HES1, RIC1, MFAP2

Column: pcbi.1010761.s009.xlsx-Endo_GEMs-V120
Genes (27): MMP23B, KIR2DL4, IGF2, MMP2, TUBB6, CAV2, UGCG, FLVCR2, VWF, LRRC32, CNOT8, TNFRSF11B, RUNX1T1, NAP1L2, PLAC9, PPP1R14B, FTH1, EPS15L1, SCN3B, EMP2, DERL3, RLN1, SPRR2B, GATAD2A, WDR83, CREB5, IFIT3

Column: pcbi.1010761.s009.xlsx-Endo_GEMs-V121
Genes (26): LACTB, PRRC2B, TFPI, SLC4A7, ATP1A3, SLC25A45, PCNA, DES, RGCC, CTBS, LAIR2, EGFL6, FTH1, HCFC1, CD68, LAMA4, TMEM255B, ACTA1, NIBAN2, HSP90AA1, CALML5, GNG11, ITFG1, EDN2, MAL, ZC3H12D

Column: pcbi.1010761.s009.xlsx-Endo_GEMs-V122
Genes (24): CPA5, DTHD1, AHR, SPTBN1, HSPG2, LPL, PTMA, RPS3, ABHD17A, RHOU, MAPDA, IL1R1, SMIM14, FAM110A, SNAI2, MT1G, GGT5, HYCC1, CDK13, JUN, COL10A1, CD59, HOXD9, MDK

Column: pcbi.1010761.s009.xlsx-Endo_GEMs-V123
Genes (26): PPM1K, LAMC2, PMAIP1, ST6GAL1, PTPRG, LHFPL6, RPL23A, CYTL1, TUBB2A, SERP2, EXTL3, MMP14, RHOJ, CHI3L2, SETD1B, GALNT1, PSAP, IL13RA2, MKI67, CAV2, RPS3, CLEC2D, CCN1, MGST2, SPRR3, MYCT1

Column: pcbi.1010761.s009.xlsx-Endo_GEMs-V124
Genes (24): TBPL1, DTHD1, SWAP70, GREM1, APP, TNIP3, ZNF382, ZSCAN12, DNAJC5, PDLIM4, TUBA1A, PIDD1, PDGFA, RNASE7, ZBED6, CD81, CAVIN2, STMN1, MMRN2, EFEMP1, ARL4C, FAM43A, EDN1, APOC1

Column: pcbi.1010761.s009.xlsx-Endo_GEMs-V125
Genes (26): ELL2, MRPL38, VSTM1, PFN2, GLUL, PALMD, TXN, CYB5D2, LDLRAD4, IGSF6, ID3, MPP1, ORAI2, CLEC2D, TSPAN13, SF3B3, NRAS, CRABP1, SYNE1, TMPRSS6, GLYR1, ZFYVE28, SAA1, KIF22, EML4, EGFL7

Column: pcbi.1010761.s009.xlsx-Endo_GEMs-V126
Genes (28): CD81, MINDY2, PDGFRA, GAS7, LPGAT1, CPEB2, PNP, MBD2, BLOC1S6, RPS6KA5, FBLN2, CNKSR3, DUSP1, RAB13, CD200, EFEMP1, SENP1, ACTC1, SMOX, CTTN, RREB1, STC2, RHBDF2, CD6, SPAG9, PID1, TSPAN1, JUN

Column: pcbi.1010761.s009.xlsx-Endo_GEMs-V127
Genes (25): TUBE1, VIM, TNFRSF17, LASP1NB, ADRB2, CSGALNACT1, HHEX, RAMP2, BACH1, IFI27, GPRIN3, SPI1, ADAM12, MATN3, NHERF2, IFI6, COG8, CXCR3, PPP1R15B, ASPN, PRXL2A, C1orf56, SPEN, CBFA2T2, C11orf96

Column: pcbi.1010761.s009.xlsx-Endo_GEMs-V128
Genes (28): POU3F1, RAB39B, TSPAN5, KRT86, ZFP91, PHACTR4, CLU, HILPDA, POLL, UACA, SOX18, KRT18, PEX26, AQP9, ZNF257, TGM2, ATP2B1, NDRG1, TTYH3, C11orf96, CKB, NUP58, BMPR2, FOS, CLSTN3, DENND2D, CAV1, KRT6C

Column: pcbi.1010761.s009.xlsx-Endo_GEMs-V129
Genes (27): CTSS, CNTRL, BTG1, PLPP1, TRIB2, ECE1, DENND2C, PDK4, ITM2A, P2RY13, ELK3, IL3RA, ID3, H1-0, LGALS7, CD72, GADD45B, CD9, POM121C, STC2, PABPC1L, CLDN5, PHLDB3, CREB5, IFITM10, CWC25, PTN

Column: pcbi.1010761.s009.xlsx-Endo_GEMs-V130
Genes (25): SRD5A3, ADAM15, MAP1LC3A, HSP90AA1, JMJD6, GPX2, DCN, EDN1, TXNIP, SPRR2G, CXCR3, IER2, PECAM1, AGFG2, C11orf96, ZNF441, DZIP3, SPOCK2, CATSPER1, SPTLC2, LYVE1, CES1, EMSY, CD72, CLSTN1

Column: pcbi.1010761.s009.xlsx-Endo_GEMs-V131
Genes (28): CXCR5, ATXN3, UACA, MUC16, PECAM1, RBP1, EGFL7, IVNS1ABP, DUSP10, RIGI, TSPAN4, PLAC9, SLC60A2, PTGER2, ISG15, RCN3, ATP2B4, LTC4S, CSF2RB, MLLT6, IKZF3, CLSTN1, KDR, RSAD2, ARPIN, OLFML2B, CD72, TMOD1

Column: pcbi.1010761.s009.xlsx-Endo_GEMs-V132
Genes (26): CLCA2, NPC2, GZMA, NINJ2, GIMAP7, TAF3, CCNB1, PLAC9, COL1A2, CAMK4, ARID2, STEAP4, RBP1, RPL3, USP12, RASGRP3, BPGM, DUSP2, FBP1, PRSS23, CD34, RAI14, ARHGEF11, EGFL7, IRF8, ACKR4

Column: pcbi.1010761.s009.xlsx-Endo_GEMs-V133
Genes (26): MRGPRF, IL21R, COL11A1, ECD, CALHM2, LTB, CD200, VCAN, RAPGEF1, THSD1, ACOT7, LILRB2, GPX1, PGF, ELK3, KRT80, PSME4, PLB1, KLHL20, PDGFRB, CCN2, RAB13, ZNF480, MS4A2, DPYSL2, BCL2L14

Column: pcbi.1010761.s009.xlsx-Endo_GEMs-V134
Genes (25): ARHGAP29, MS4A2, PCMTD2, CEP57, NRGN, TMTC1, DOCK9, IVL, CLMB, SEC16A, SSH1, LHFPL6, RHOB, CPNE8, KLF16, ZNF394, RPTOR, TBC1D25, MT2A, TSPAN4, NHERF2, IRAK1, RPS29, CAV1, EML4

Column: pcbi.1010761.s009.xlsx-Endo_GEMs-V135
Genes (27): MAD2L1, COL18A1, TUBGCP2, ADAMTS9, VSIG4, IL36G, SLC16A3, KIR2DL1, LY96, MED15, OAS1, PODXL, C2CD5, RPGR, ZNF773, USP18, CTSL, AKR1C3, MMD, MTMR6, KLF5, MARCKS, ZC2HC1C, AMIGO2, ADGRL4, MT2A, ID3

Column: pcbi.1010761.s009.xlsx-Endo_GEMs-V136
Genes (27): TUBB4B, CD34, RNF168, SOX4, NPC2, TMC5, ODAPH, CTSZ, ABCD4, MMP12, SAT1, NEXN, CXCL2, AKAP5, RHOBTB3, CPT1A, IFI44L, YPEL2, CKS2, AMZ1, AARSD1, DNAJB1, SPARC, ISG15, TGFB3, PLPP5, MARCO

Column: pcbi.1010761.s009.xlsx-Endo_GEMs-V137
Genes (23): DUSP14, SRBD1, LBH, NPW, ACVRL1, IRAK3, PPM1L, HHEX, CYYR1, FAM13C, LAMB2, PDE2A, SERPING1, ITGA5, APOBEC3H, WWTR1, PKN2, ITGA6, MNDA, TMPRSS6, MZB1, PGD, SLC40A1

Column: pcbi.1010761.s009.xlsx-Endo_GEMs-V138
Genes (25): KLF4, PLK2, KPNA2, PRRC2A, TMPRSS11B, SCAMP1, CCL11, OGFRL1, APOLD1, ACRBP, CTDSPL2, DEGS2, EEIG2, BACE2, TMOD1, E2F5, RBM22, NT5C3A, WNT2, PHF6, CMTM8, TPM1, MFGE8, PPIC, ALDH3A1

Column: pcbi.1010761.s009.xlsx-Endo_GEMs-V139
Genes (28): H2AC8, CRIP2, ZSWIM8, NFATC1, CCNL2, NOTCH4, KRT17, SPRY1, FOXP4, LDLRAD4, COL17A1, SHISAL2A, RALGAPA2, LYN, FASLG, PLOD2, ABCB1, KANK3, RIPOR2, NPPC, IL32, FBXL5, ALDH2, TMPRSS11B, NFKBIA, TIPARP, FNDC1, TIPE1

Column: pcbi.1010761.s009.xlsx-Endo_GEMs-V140
Genes (25): FAM174B, BEX4, ZFAND4, SPRR2G, CXCL3, XCL1, ELN, SEMA3B, CNOT8, CTSB, GARRE1, RUFY1, LRRC26, CLDN5, MFAP2, TACSTD2, FABP4, PRPF3, PRKACA, C10orf95, ZNF281, SOX4, PCOLCE, ORAI2, H4C3

Column: pcbi.1010761.s009.xlsx-Endo_GEMs-V141
Genes (24): POLR1F, RETREG1, MRPS31, AGR3, LAPTM4A, SBSN, SOCS1, CD83, SMAD9, SIT1, DUSP16, USP22, ATP1B3, ENG, PRDX1, TMEM40, INTS1, IFIT1, DENND11, RYBP, SLCO4A1, NAMPT, TIMP2, MMP3

Column: pcbi.1010761.s009.xlsx-Endo_GEMs-V142
Genes (26): ITPRID2, ADAMTS6, CEP120, NUAK1, UPP1, LHFPL6, HSPA1L, H1-0, SMIM5, DUOX2, CKAP4, SNCA, COL1A2, TPSAB1, ID1, MMP13, AGR2, TMEM156, TRIB1, SCML4, SVIL, REL, METTL17, FNIP2, TM4SF1, LMNA

Column: pcbi.1010761.s009.xlsx-Endo_GEMs-V143
Genes (27): LYN, FGF7, ITPRIP, TRIM39, SLC16A3, FAM3D, PAPPA, MYADM, MGP, ARL4A, LIMA1, NAMPT, SOCS3, ZNF493, PASK, CD14, CHMP6, ING5, PDLIM3, E2F5, SLPI, ITK, SMOX, CTSD, SPRR2F, MAFK, ZNF829

Column: pcbi.1010761.s009.xlsx-Endo_GEMs-V144
Genes (25): INTS1, LILRA1, AMY2B, LHFPL6, STX1A, C1R, TXN, CALCRL, MITF, CD8A, TBP, SNCA, SOCS3, FAM43A, EFNA1, RNF138, GEM, SERPINE2, GNAQ, APLNR, KRT18, ACKR4, FXYD1, ACKR1, LMO2

Column: pcbi.1010761.s009.xlsx-Endo_GEMs-V145
Genes (25): NDRG1, DDX19A, FAM184A, SPOCK2, PMP22, HIPK1, PLXNB2, ZNF410, EFNA1, SMOC2, DDHD2, ZCCHC18, TMPRSS11E, ISG20, HEATR5B, INHBA, HMGB2, PRR5, SRGAP2C, RAD9A, GNB5, ZFAND2A, GLUL, METTL8, SPP1

Column: pcbi.1010761.s009.xlsx-Endo_GEMs-V146
Genes (21): SELENOM, COX7A1, KLK5, LAMC2, TRMT10C, PDGFA, LMNA, GGT5, SOD2, BMPR2, HAS2, B3GNT5, PPIC, ITGAM, RAB39B, MAST4, CTSK, ADIRF, AKT2, MGST2, DLC1

Column: pcbi.1010761.s009.xlsx-Endo_GEMs-V147
Genes (26): ATOSA, BNIP3, FBXL3, S100A6, NBN, JAKMIP2, SNX9, PLPP3, DUOXA2, DGKH, CCL21, BTBD7, CD81, ATP13A3, CRCT1, ACAA2, PPM1F, S100Z, DZIP3, NUP43, MFAP2, MT1G, SMARCC2, ENTPD1, TBX1, ICOS

Column: pcbi.1010761.s009.xlsx-Endo_GEMs-V148
Genes (26): ELF3, PRF1, PDLIM5, KLHL24, FLCN, COL8A1, CD1E, CAVIN3, GAS1, HSPA1A, PMEPA1, CYGB, COL18A1, TMEM255B, KCNMA1, PTAFR, ARL4A, GPX3, TIFA, PBX2, HES4, COL12A1, JAKMIP2, MAP1B, FHL3, SAMD9L

Column: pcbi.1010761.s009.xlsx-Endo_GEMs-V149
Genes (27): ADM, TREM2, IL11, IL12RB1, RPL3, INSR, MAFF, HIGD1B, BHLHE40, ERRFI1, OXR1, SYNE2, HIPK3, TMEM60, TATDN2, PPM1K, MBD6, CD59, MLKL, SP140, GUCY1A1, GSN, KBTBD11, ASAP1, ZSCAN25, FAM162B, ARHGEF40

Column: pcbi.1010761.s009.xlsx-Endo_GEMs-V150
Genes (26): HEG1, GPR171, COL8A1, CXCL13, RPGR, IPMK, OMD, LMTK3, PITX1, SPRR2E, LPAR6, AVL9, TMEM154, H4C3, LTB, PLPP1, RASGRP4, IL32, UBA1, CNFN, LGALS3, FABP5, LGALS7B, ZNF675, CD74, ZNF638

Column: pcbi.1010761.s009.xlsx-Endo_GEMs-V151
Genes (26): TBC1D5, SPTBN1, MARK2, CST1, HSPG2, AP1M1, XYLT1, TOP3A, USP18, ZNF80, IL10, TPD52, IRF2BP2, ZNF587, MMP11, TRIB3, CHST15, POSTN, ATP11A, PCDH12, APP, MYLIP, JUN, ESR2, CD93, MRC1

Column: pcbi.1010761.s009.xlsx-Endo_GEMs-V152
Genes (24): IL3RA, FCRL6, CALML3, PLCE1, GADD45B, CALML5, ANKRD52, IL36RN, DEPP1, LOXL2, SMPD1, FAM167B, PIKFYVE, MS4A6A, LYNX1, C6orf132, CTSD, SCG5, LIPA, ARHGAP29, CTLA4, RPL3, ZNF766, TRRAP

Column: pcbi.1010761.s009.xlsx-Endo_GEMs-V153
Genes (22): TDP1, ZBTB38, SLF1, ARHGAP27, COL6A3, IQSEC1, PTTG1, BPIFB1, GUCY1A1, ZNF224, KRT78, LGALS3, PTP4A3, STX11, SLC16A7, STRN3, DCAF15, ZSCAN18, AEBP1, CCND1, ZEB1, APP

Column: pcbi.1010761.s009.xlsx-Endo_GEMs-V154
Genes (27): UBE2C, CD27, TMEM63A, SPRR2F, PDGFRL, CAV1, ALG6, SVIL, LMCD1, TENT5C, RPRD1B, SLC2A3, PHC2, SOCS2, SAMD9, CLDN5, TCF4, ARMCX4, COL18A1, LILRA2, CNKSR3, CCNB2, ETV1, FILIP1L, ALDH1A3, SOX4, PIEZO1

Column: pcbi.1010761.s009.xlsx-Endo_GEMs-V155
Genes (20): SFRP4, ITGAE, BGN, GASK1B, LUM, FAM217B, C11orf96, SCEL, CLDN15, CCL4L2, GIMAP5, MDM4, VNN1, RBM22, UBE2W, SLC39A8, CARMIL2, SNN, FBXL3, MYL1

Column: pcbi.1010761.s009.xlsx-Endo_GEMs-V156
Genes (27): S100A8, BRD3, WWTR1, H4C3, SF3A2, FBXO44, TCTN3, NXF1, SLCO2A1, TIMP2, TMEM273, XPC, SERPING1, ANTXR2, PRCP, MYO7A, SNCG, PPFIBP1, ALDH1A3, ANO9, THSD1, BACE2, CRCT1, LILRB4, CEP162, LHFPL6, RNF144B

Column: pcbi.1010761.s009.xlsx-Endo_GEMs-V157
Genes (21): GIMAP5, TPM1, AQP1, SOCS3, SEC23A, MICU2, UBLCP1, MTMR3, CDA, LMO2, SPRY1, GAS6, HERC2, TNK2, KCNE4, IL26, CD36, LRRC8C, ACKR3, UGCG, SOBP

Column: pcbi.1010761.s009.xlsx-Endo_GEMs-V158
Genes (27): TBC1D31, HEPHL1, RPS3A, GCHFR, GCNT2, NQO1, COL6A2, STAG1, GNG4, ITPR1, PI16, F2R, ZFYVE28, MGST2, EMCN, CDH6, PLEKHM1, BNIP3, TSPAN13, ZNF33A, SULT1C4, MED14, DNAJB4, ID1, TF, SIRPG, CCDC80

Column: pcbi.1010761.s009.xlsx-Endo_GEMs-V159
Genes (27): SSTR3, FGR, GALNT10, CIITA, ARPIN, NRAS, TINAGL1, ABI3, JARID2, NPC2, N4BP3, PCDH17, SAT1, ZNF773, PRSS23, AURKB, HAS2, GNS, TTC21B, LRG1, LOXL2, ME2, MDC1, LEF1, TUBB, UBR5, PDGFRL

Column: pcbi.1010761.s009.xlsx-Endo_GEMs-V160
Genes (25): PDK4, PDLIM5, FOS, LGR6, KDM2B, GADD45A, PLXND1, FRZB, TSPAN4, BTN3A3, PAGE2, IL17RB, MGST2, SLX4, DKK3, C1R, S1PR1, KIF13A, TCTA, NPHP3, PLPP3, TIE1, PTER, OAF, OXR1

Column: pcbi.1010761.s009.xlsx-Endo_GEMs-V161
Genes (28): SPTBN1, ZNF525, MT2A, TMPRSS2, TNXB, GAS7, ABCB1, RRAD, HIPK3, GIMAP7, DYNC2I1, RGS3, PYHIN1, ST3GAL2, LEF1, RPS3A, CCDC170, IL36G, UBA1, SPRY1, CISH, MSLN, PABIR2, CHD3, ZC3H12A, PELI3, SNCA, IL1R1

Column: pcbi.1010761.s009.xlsx-Endo_GEMs-V162
Genes (25): TTC21A, BTG1, SEMA3A, GTPBP1, FSD1, PRR14L, MCOLN1, ADGRL2, CREB3L2, RRAS2, IL12RB2, MVD, LTBP4, DSG3, RGS16, PLEKHB1, CCNG2, WDR89, C1S, DNAJC10, CTTN, BAZ2B, CDH5, MX1, PTP4A3

Column: pcbi.1010761.s009.xlsx-Endo_GEMs-V163
Genes (25): SMAD9, IGFL2, ZBTB38, TNFRSF25, SPMIP8, FOSB, MARCKS, HDAC7, TLK1, PAN3, KLK6, SYNE3, DPF3, OAS1, ADGRG3, PACS1, OTUD1, JUNB, TOX, USP47, TRIB2, FGFBP1, IRF7, RXRA, GJA1

Column: pcbi.1010761.s009.xlsx-Endo_GEMs-V164
Genes (25): QPCT, SGK1, CBFA2T3, VCPKMT, STN1, COX4I2, TIMP2, CLDN5, IL13RA2, ECE1, CD74, TGFBR3, ALDH2, VPS37B, NHSL2, TNRC6A, TNFRSF21, PCMTD2, TNFRSF4, YBX3, SNX9, GNLY, HAUS2, UGCG, RAMP2

Column: pcbi.1010761.s009.xlsx-Endo_GEMs-V165
Genes (25): RAD1, MMP23B, STEAP1, TIMP2, COX7A1, GLE1, TIMP1, S100A9, IGSF8, CLMB, STN1, CERK, CKM, TSPAN5, A2M, SVIL, AKAP12, ATXN7L3B, GMPR, NDRG1, DEPP1, MGST1, SERPINE1, BICDL1, MYL1

Column: pcbi.1010761.s009.xlsx-Endo_GEMs-V166
Genes (23): ITGA1, DDX60L, VPS13A, PLPP3, SFRP1, ICA1, DOCK9, CSRP2, GFOD1, CNFN, G0S2, KLRC1, CRIM1, MSC, GPAT3, GSN, STC2, TMEM87B, GIMAP6, SPARC, GJA1, LIN7A, TTC39B

Column: pcbi.1010761.s009.xlsx-Endo_GEMs-V167
Genes (26): TPSB2, RCAN1, GIMAP8, APLN, EPB41L3, DOK3, PLAGL2, NR4A1, SEZ6, CDKN2AIP, MYO1F, NRGN, SPIN4, SPRR1B, PRPS1, GCH1, AGFG2, SOX18, PPP2R5A, UGDH, EDN1, RCHY1, S100A11, KRT6B, TNFRSF18, CDKN2D

Column: pcbi.1010761.s009.xlsx-Endo_GEMs-V168
Genes (26): TRIP12, SORD, MCOLN1, DEPP1, SPIDR, BEX3, MALT1, OMD, FABP5, FEZ1, LIMA1, ANKRD55, RELT, S100A6, ECM1, H2AC8, HHEX, TNFRSF10D, THSD1, PLCL2, DPP4, PKIG, F2R, GPC3, EPS8, SEMA7A

Column: pcbi.1010761.s009.xlsx-Endo_GEMs-V169
Genes (26): RRAD, SUZ12, RAMP3, DMKN, ADAMTS9, KCTD12, RHBDF2, PLAU, CD40, ELK3, IGF2, NHLRC4, ITPRIP, HHEX, DUSP6, FEM1B, RAPGEF3, CPSF7, ADAMTS2, SOD3, UTF1, RNF125, HDC, FHL1, SLAMF7, PGF

Column: pcbi.1010761.s009.xlsx-Endo_GEMs-V170
Genes (29): SPRR2D, PLAU, TBC1D4, MYADM, MMP2, PEX1, SLAMF7, PRR4, KLF2, CHIT1, IGF2, H4C8, NCOA7, HTRA3, NOTCH4, SPHK1, PHKB, MMP11, RPL23A, H2BC11, REV3L, KLF9, CPNE8, ACVRL1, TNNI2, ZSCAN18, TMEM33, TGFA, TNKS2

Column: pcbi.1010761.s009.xlsx-Endo_GEMs-V171
Genes (26): GJB6, DUSP10, RYBP, BLK, OVOL1, TMLHE, PPFIBP1, RPS27, ZNF14, TMEM191C, TDRD7, TNFRSF4, TXNIP, CORO1C, B3GNT2, FOS, ZFHX3, PPIC, SPEN, PROX1, CRYAB, ANKRD37, ARMCX4, LAMC1, CITED2, UPK1B

Column: pcbi.1010761.s009.xlsx-Endo_GEMs-V172
Genes (25): MS4A4A, MYBL2, SPRR2A, LEPR, RFX2, MAST4, NUP43, ITPR2, PADI4, JUNB, BMPR2, SST, SLN, MMP10, CALCOCO1, ARHGEF37, CUL5, PLXND1, VCL, CMTM8, COL6A2, CAVIN3, GNAQ, ACTL8, WBP1

Column: pcbi.1010761.s009.xlsx-Endo_GEMs-V173
Genes (23): OLFML2A, FCHSD1, FIBIN, CTBS, GABBR1, NR2F2, CCPG1, GRAP2, PROK2, PMCH, CORO1C, SHROOM4, CSF2, CTBP1, ARHGEF7, CCDC28A, SOCS2, EMILIN1, RALGAPA2, MT2A, GADD45B, TMT1A, GAPDH

Column: pcbi.1010761.s009.xlsx-Endo_GEMs-V174
Genes (28): TSPYL4, SPTLC2, MFAP5, ZNF280D, TSC22D1, LENG8, TNFSF10, MTMR1, WDFY1, KLHL21, KIF13A, GRB10, CD68, CCDC7, CD177, KLF2, GCNT4, PGM2L1, RAB39B, NCOA7, S100A7, MFGE8, CABLES2, GABARAPL1, SLC16A3, CBLB, DKK3, HES1

Column: pcbi.1010761.s009.xlsx-Endo_GEMs-V175
Genes (25): SEMA6A, U2AF1, GJA1, CDH5, COL18A1, B4GALT1, AEBP1, CD14, ENO3, SIRT1, PCNX1, CXCL5, ASNSD1, TET2, IFITM1, NTS, RPP21, DAPK1, CCL21, DHRS3, TCIM, TIPE1, COL3A1, CORO1C, MLXIP

Column: pcbi.1010761.s009.xlsx-Endo_GEMs-V176
Genes (26): VWF, CSF3, TNFRSF4, FSCN1, LZTR1, MAP4K4, ACLY, GSTP1, LGMN, IKZF2, GTF3C1, NKG7, CRIP2, LIMA1, IL32, CA2, FAM43A, ACP5, PTHLH, KLK8, IL6ST, DLEU7, TCHP, COL12A1, SERTAD2, PDE9A

Column: pcbi.1010761.s009.xlsx-Endo_GEMs-V177
Genes (24): SHC1, APBB1, BAZ2B, SETD4, MXD1, RORA, DRAXIN, DDX60, RECQL, GAS1, PLXNC1, RNF39, SERPINE1, PMAIP1, GJA1, TRMT13, TBC1D15, FCAR, CCN2, FKBP11, FIZ1, ZDHHC18, GBP1, MAL

Column: pcbi.1010761.s009.xlsx-Endo_GEMs-V178
Genes (26): PNP, NFX1, F13A1, C1orf54, CD247, RASD1, CLCA4, ZNF726, RANGRF, HLX, LBH, MAN1A1, TCF4, LY6K, SAMD4A, ISG15, CCR5, KRT15, F5, NEDD9, CXCL12, CEACAM6, VMO1, SORT1, COL5A1, FNIP2

Column: pcbi.1010761.s009.xlsx-Endo_GEMs-V179
Genes (26): CNTNAP3B, TIFA, SERPINH1, ALDH1A1, PLPP1, CTHRC1, TM4SF18, GNG2, CSF3, WDR54, STK39, LZTR1, ARHGEF7, ZDHHC17, DYNC1LI2, MLXIP, ZMYND8, PRSS22, RNF138, GRK3, AGFG2, GPR68, ITM2A, ZNF585A, SLC27A2, TMEM140

Column: pcbi.1010761.s009.xlsx-Endo_GEMs-V180
Genes (27): RETREG1, ABHD13, ATP5MGL, BCO2, FANK1, MAP1LC3A, CCNG2, AHR, PRKD3, DPYSL2, TMPRSS11D, CUL4A, ATP2B1, TNFSF10, EPCAM, ARL17A, SAMD4A, LAMA4, TMEM229B, CSTB, GDF10, CD302, PAXIP1, CFH, SPRR1B, AQP1, SGIP1

Column: pcbi.1010761.s009.xlsx-Endo_GEMs-V181
Genes (28): IFI44, CCNG2, SPHK1, NFAT5, MAOB, TRIM59, BEX3, CTDSPL2, DDX10, POU3F1, PTCRA, HERC6, EPB41, SLC2A1, PARP10, QSOX1, MMP1, CEMIP2, ITGA6, HES1, P2RY8, RGS5, HHEX, CTSZ, TOR1AIP2, KLRB1, MCEMP1, MYLK

Column: pcbi.1010761.s009.xlsx-Endo_GEMs-V182
Genes (24): ID4, POU3F1, CD55, ERO1A, TMT1A, CCN1, NRDE2, SLFN12L, SPRY1, NAF1, TFRC, PLEKHF2, LRRN3, LIX1L, TMEM158, STMN1, IFI30, STAB1, PLK1, CDKN2C, IGF1, MIS18BP1, UIMC1, CBLB

Column: pcbi.1010761.s009.xlsx-Endo_GEMs-V183
Genes (24): ZEB1, IFITM10, PTPRB, RAI14, RBM14, SP140L, CD38, MTUS1, LCAT, PSAP, CDCA7, WFDC1, SP140, TAPBPL, LYL1, ITGB4, FTL, KAT6A, PLK2, GIMAP6, PRMT9, AP2B1, DRAXIN, TYMP

Column: pcbi.1010761.s009.xlsx-Endo_GEMs-V184
Genes (26): GATA3, SRGAP2B, STRN4, DNAJC5, TCTN3, FBXO32, MT1E, DNASE1L3, CCND2, RANBP2, PDGFD, MAP7D3, BRD3, RTP4, PIK3C2A, KLK10, LRRC69, FOSL2, RCN3, PRDX1, CDK17, WRN, ACOT4, SETX, ANTXR2, APLN

Column: pcbi.1010761.s009.xlsx-Endo_GEMs-V185
Genes (23): SVIL, FAABTP, IL2RA, GPR15LG, COL17A1, JUNB, ARL5B, ASS1, ZRANB1, MALL, AMY2B, BBIP1, RPS3, HSP90AA1, GPAT3, SERPINH1, CTSW, SCPEP1, DPT, SMYD4, P2RY10, LDLR, CRIP2

Column: pcbi.1010761.s009.xlsx-Endo_GEMs-V186
Genes (26): DAAM1, B3GNT2, ANXA1, CTSK, MT1F, GCH1, SENP5, CTSZ, MAP3K7CL, NPAT, NBPF20, CYYR1, ADAM17, IFIT3, SLC6A6, IFITM3, DDX3Y, MDM4, PRG4, SLC14A1, HERC1, VPS36, DDX60L, HMGB2, NR3C1, CD1E

Column: pcbi.1010761.s009.xlsx-Endo_GEMs-V187
Genes (26): CCDC152, IL6ST, NDRG2, IFI27, APOBEC3H, OMA1, YPEL2, SPINK6, JUNB, MMP1, RLN2, H2AX, STS, LIPT2, FAM13C, LYZ, PGM2L1, IL13RA1, FILIP1, ZGLP1, NPC2, IFIT1, LILRA4, ESM1, PARP6, ITPKB

Column: pcbi.1010761.s009.xlsx-Endo_GEMs-V188
Genes (28): LAMA3, GNG4, KDM6A, LMCD1, NEK8, RCHY1, ISG20, CTSL, PGBD4, PIAS2, IFI6, CPLX1, PNP, LMTK2, PDLIM1, COL10A1, NR4A2, B4GALT1, MTFP1, NCBP3, FRYL, TUBA1C, SPINK2, PTPN12, KDM7A, PTPN22, SHC1, ATG9A

Column: pcbi.1010761.s009.xlsx-Endo_GEMs-V189
Genes (27): PTGDS, THBS1, TIMD4, IQSEC1, IGFLR1, MAP1B, NFIB, GPX1, TBX21, CDH13, TMEM65, NUP214, BCL2L1, MMP2, SVIL, ENO3, CARMIL2, ACTB, GADD45B, RNF39, TCF4, JAG2, ABCG1, COG5, TRIM13, FBLN5, CBFA2T3

Column: pcbi.1010761.s009.xlsx-Endo_GEMs-V190
Genes (26): NFIL3, MYO1F, TFCP2, SAT1, SELE, PRRC2B, ITGA2, TSPAN13, CYP27A1, DNASE1L3, BTG1, MDC1, SORBS2, PCSK5, MOAP1, FLT4, XPO6, MMP13, ITGA1, NPTN, ARHGAP27, SLC24A1, PRR7, DNAJB4, TUBB2A, BIRC3

Column: pcbi.1010761.s009.xlsx-Endo_GEMs-V191
Genes (29): WNT2, WWTR1, CHST15, CCL21, LTA, HSD11B1, BAG3, SOX18, MPV17L, ABLIM1, UBR5, PUM2, CCDC3, IFRD1, ZNF845, APOD, OAS2, HIRA, SPIB, GSTP1, DAPK2, ZNF785, LPCAT2, SDE2, CD81, FRYL, RASGRP3, FASTKD5, TRAF1

Column: pcbi.1010761.s009.xlsx-Endo_GEMs-V192
Genes (28): PPP1R12C, DYSF, CLEC14A, ZNF518A, IFIT2, NCOA7, GFI1, CDKN1C, LHFPL6, TNFRSF9, COL9A3, NCOA1, TUBA1A, LGALS7B, RPL23A, PNPLA8, TSLIG2, STC1, ANKRD28, BNIP3, PTPN12, ZNF44, PPP1R14B, GNA15, CFH, AKR1C1, ARHGEF40, TNC

Column: pcbi.1010761.s009.xlsx-Endo_GEMs-V193
Genes (28): PDLIM4, RECQL, MAPKAPK2, KRT75, MARCKSL1, KIR3DL1, ID2, GMEB1, PAQR3, RTN1, ISG20L2, ZNRF1, ICA1, ADCY4, PRRX1, H4C3, IER2, RIT1, ELMOD3, DRAM1, HOXB3, KIF1B, ALDH2, IFI6, NIBAN2, SERPINH1, SCPEP1, MRPL38

Column: pcbi.1010761.s009.xlsx-Endo_GEMs-V194
Genes (25): POLD4, GSTM3, GEMIN7, ZFHX3, IGFBP4, RELT, CLDN5, TGFB3, LENG8, KMT2D, ASGR1, PGGHG, CXorf65, NR1D2, FAM184A, RHOB, SCEL, FAM25A, ZNF217, ZBTB39, ZNF148, SGK1, SETBP1, NDRG1, HEY1

Column: pcbi.1010761.s009.xlsx-Endo_GEMs-V195
Genes (26): DENND4A, ITGA5, CST6, RUBCN, HES4, IER5, HPGD, CTTN, COL5A3, GZMK, TRIOBP, PXN, GADD45B, CCDC88B, ADIRF, GGT5, SERTAD3, VEZF1, ENO2, ACLY, NPDC1, ANKS1B, BCAS1, C1QB, CACNA1A, PKIG

Column: pcbi.1010761.s009.xlsx-Endo_GEMs-V196
Genes (27): RAP2C, CORO7, ZSCAN26, CD93, OLFML3, SYP, SLC9A9, MYADM, CLDN11, KLHL17, ARSG, CKLF, KIR2DL4, HDAC7, DKK1, SFXN3, ASS1, EGR1, LIPT2, UAP1, IFIT2, HTRA3, TSHZ2, TXK, AKTIP, ACKR1, MATN3

Column: pcbi.1010761.s009.xlsx-Endo_GEMs-V197
Genes (26): NUFIP2, CD59, CDK12, ATP1A3, HVCN1, CD34, TUBE1, GSTM3, CUL3, PGBD4, FOSB, RPS3, MBD3, REL, P2RY10, SLK, ABCG1, IGF1, SORL1, GLIPR2, SMURF2, BPGM, AOAH, NAIP, TCEAL9, RGS3

Column: pcbi.1010761.s009.xlsx-Endo_GEMs-V198
Genes (26): FMNL3, CIC, VPS13A, PCDH17, NIBAN3, EFHC1, IGFBP7, TMEM106B, TM6SF1, MYC, HES1, YPEL1, AHR, SIK3, CAMK2D, WDR26, KLK10, APOL3, MT2A, MAN2C1, MMEL1, RGS4, ARHGAP29, ACVRL1, TMEM100, RPL3

Column: pcbi.1010761.s009.xlsx-Endo_GEMs-V199
Genes (29): ISG20, CLEC10A, GPR15LG, GPRC5A, PTPRE, SELENOP, TMEM144, MS4A7, TBC1D2B, H2AC6, ADAMTS9, TSPYL2, LPAR6, MMS22L, LY96, KYNU, PCNX4, PBX3, ISLR, ANKMY1, F2RL3, CPNE5, ARRDC4, PDE7A, GRN, MTUS1, BTK, GABARAPL1, NEO1

Column: pcbi.1010761.s009.xlsx-Endo_GEMs-V200
Genes (28): SLC4A7, BCL2L14, COX7A1, C1QC, RIPK2, LHFPL6, ATXN2, FANK1, FAM13C, ADGRF1, LYRM9, ITGB6, MYL5, PSAP, ENTPD4, H2AC8, IFIT5, SLCO4A1, PIK3CB, PLCG1, KLHDC1, TDRD3, KLRK1, ZFHX3, SEL1L3, TSHZ2, DPYSL2, CCN1

Column: pcbi.1010761.s009.xlsx-Endo_GEMs-V201
Genes (29): AP4B1, PROSER3, DEPP1, ARHGEF15, ELAPOR1, PTP4A3, S100A7, GALT, MED13, ACTL8, HCK, MYL1, TNFRSF4, DDIT4, CDK12, RHOJ, CCR6, PECAM1, CCN2, DUSP18, IRF8, EDN2, MCTP1, TBC1D9, IRAK4, RGS9, PLAT, CLEC14A, OTUD7A

Column: pcbi.1010761.s009.xlsx-Endo_GEMs-V202
Genes (25): GUCY1A1, HPSE, ZFYVE27, SCN3B, GALNT11, MICB, PIGN, ALG13, COL6A2, MGP, MSR1, PCIF1, CD160, IER2, CDKN1A, CXXC5, TBC1D9, GJA1, ASRGL1, FAM110D, RGS3, TMEM45A, CLEC16A, KRT81, R3HDM2

Column: pcbi.1010761.s009.xlsx-Endo_GEMs-V203
Genes (24): ALPL, ATF1, ITM2A, IER3, TMEM88, ARHGEF3, DPYD, DUSP1, GLUL, NSUN5, DNASE1L3, MYO6, BAHD1, PDE7B, PKIG, ARK2C, TMSB15B, CAVIN1, CDK17, HACD4, ANKRD36, MMP10, S100A2, COL18A1

Column: pcbi.1010761.s009.xlsx-Endo_GEMs-V204
Genes (26): CR1, DUOXA2, SLC2A3, NFATC1, KCNK5, CAMK1D, FBXO32, MPPE1, KDM5D, PGLYRP2, NRIP1, JUP, MYL9, BNIP3L, AEBP1, KLK1, PURA, C2CD3, NFIB, DNAJB4, DGCR2, SPTBN1, NID1, S100A12, PPP1R14B, IP6K1

Column: pcbi.1010761.s009.xlsx-Endo_GEMs-V205
Genes (27): MYBL1, RCAN1, RPS27, SHISA2, FHIP1B, MOB1B, SYNPO, KLHL25, TNFRSF1B, SOX2, TENT5C, AMN1, EDNRB, ECE1, AEBP1, SNAPC1, ST8SIA1, SULT2B1, KCNJ8, RAB27A, C12orf42, POM121C, MAPKAPK2, WARS1, ASAH1, PRKAA1, S1PR2

Column: pcbi.1010761.s009.xlsx-Endo_GEMs-V206
Genes (26): THBD, NBL1, TMEM106B, ATF7IP2, TAGAP, ARHGEF7, MFAP4, ZNF302, GJA1, NNMT, STRADA, RCOR1, DCP2, HYAL2, GAPDH, UQCC5, CNKSR3, MT1G, CHD7, GTF2B, HSPH1, CHD8, STAB1, TAMALIN, ADAM19, INHBA

Column: pcbi.1010761.s009.xlsx-Endo_GEMs-V207
Genes (28): PTGS1, TMCC3, EDN1, WDR26, MRPL1, SPON2, DYSF, MYCL, CACUL1, ITPR1, TRIB3, TNFSF4, WBP1, MPZL2, CNBD2, PKN2, NUDT17, NPC2, MTMR1, SPARCL1, H2AC6, HOXD8, CREM, ZNF845, TLK1, TOX, S100A8, ZSWIM9

Column: pcbi.1010761.s009.xlsx-Endo_GEMs-V208
Genes (29): SNCG, ESAM, GZMM, TUBB2A, RPL23A, RHOV, GBP1, CRIM1, APOL3, IFI44L, LAPTM4A, NUDCD3, ZNF410, CA11, SLC35A1, THUMPD1, CDYL2, ARHGAP18, SYNE1, LAYN, DUSP4, CTCF, NACC2, CEP57, TRIM73, TUBB6, BHLHE40, DSP, TBPL1

Column: pcbi.1010761.s009.xlsx-Endo_GEMs-V209
Genes (26): FABP3, FNIP2, TMEM131, TUBB2B, HSPA1A, RAPGEF3, LAMC2, ZNF566, POU3F1, ZNF500, FZD10, SH3BGRL2, EGFL7, TIE1, FILIP1, ZNF101, C10orf95, PPP4R3B, IGFL2, DNAAF2, CEBPA, RPL7, ZNF559, MMP2, ELN, RCN3

Column: pcbi.1010761.s009.xlsx-Endo_GEMs-V210
Genes (28): NECTIN2, GJB6, ARRB1, ELL, CSF2RB, CALD1, MFAP5, SMARCA2, ZDHHC6, VWF, JAG2, RRAS2, SLC35A1, ITPK1, NGLY1, FHIP2B, ATXN2L, IGFBP6, PDLIM4, SH2D3A, PRSS22, DIDO1, TRIM25, MIDN, PKIB, USP10, ZBTB7B, SECTM1

Column: pcbi.1010761.s009.xlsx-Endo_GEMs-V211
Genes (27): CISH, IER5L, WDFY3, MDK, KPNA2, SULF1, HYPK, CATSPER1, TMCC1, PAQR6, CARNMT1, ARHGAP29, OSBPL10, ZNF385D, BAG5, LAX1, CEP57, IGFBP4, JDP2, KRT18, NDOR1, IL4R, NECTIN2, TRIM8, STXBP6, CTSL, NCDN

Column: pcbi.1010761.s009.xlsx-Endo_GEMs-V212
Genes (26): ARRDC5, DST, SELENOP, ULK1, PHLDA1, FDCSP, SORBS2, SFRP4, PIEZO1, RPS3A, PIK3CG, LGMN, CLU, PCDH17, TMEM33, RERE, RPS29, RBM22, HES1, LYVE1, STXBP3, DGKD, WFDC1, NGDN, GTPBP2, APOBR

Column: pcbi.1010761.s009.xlsx-Endo_GEMs-V213
Genes (25): TTC9, CCL21, CXCL6, TRIM46, NIBAN1, CAPG, STK26, AHI1, FAM228B, CEP162, VPS36, MSRB1, TIPARP, GPR183, LAMB2, PMAIP1, CPLX1, FUT4, USP9Y, PXDN, GSK3B, DSP, PTMA, LMCD1, TCF4

Column: pcbi.1010761.s009.xlsx-Endo_GEMs-V214
Genes (23): RAB31, TLE1, DIO2, CARNS1, GIMAP8, SIRPA, PDLIM5, CP, ADAMTS2, DUSP14, DMTF1, NID1, GPR65, FRMD4A, FHIP2B, ASAP1, KLK10, PBXIP1, FUT7, EGLN1, IL4R, RETREG1, LPAR6

Column: pcbi.1010761.s009.xlsx-Endo_GEMs-V215
Genes (25): ACER3, FBXO9, CSAD, SDR16C5, SPAG9, USP33, PNP, SHC1, GCNT4, ZNF432, TRIM25, NR4A1, CDKN3, IL4I1, PRKAR2A, BGN, SSTR3, FSCN1, SEL1L3, GDPD1, SLC45A3, CKAP4, GPATCH1, RGS14, A2M

Column: pcbi.1010761.s009.xlsx-Endo_GEMs-V216
Genes (25): KMT5C, AHI1, MME, BAZ2B, F3, ITPRIPL1, FBXO21, DOCK9, FAM76B, RANBP6, CLEC10A, ITGB4, PRSS23, AFAP1L2, SAMSN1, SPATA13, ETS2, HBEGF, HYCC1, SNAI2, CCDC50, GIMAP7, SLC7A6, ATP2B4, FTH1

Column: pcbi.1010761.s009.xlsx-Endo_GEMs-V217
Genes (25): ZNF397, DAB2, STARD4, ANKRD17, CAV1, MAFB, SNX30, HGSNAT, SOSTDC1, FGFBP1, TUBB, CD200, MTMR4, SETD5, RPS3A, CACNA2D4, HOPX, NBPF3, JUNB, C2orf76, CAPRIN2, LYAR, FBLN7, RHOJ, TMEM120A

Column: pcbi.1010761.s009.xlsx-Endo_GEMs-V218
Genes (26): TGM2, SYNE3, FOSL2, WIPF3, SNTB1, PGBD2, CCDC50, SCT, S100A4, ZNF605, FCN1, FTL, JAG1, EBF1, GGA3, NBPF3, RASSF2, CCDC126, MMP2, CTTN, ELMO1, LAMP5, MBD2, C6orf132, GATAD1, WDR83

Column: pcbi.1010761.s009.xlsx-Endo_GEMs-V219
Genes (24): AKR1C2, ID1, PRKAA1, C1QA, S100A16, SDE2, CALHM2, PRXL2A, SRGAP2, RPS6KA3, CENPB, FABP5, TPM2, DNAAF9, ADNP2, SNX14, PRKCH, TMEM204, TTC7A, GAK, GCA, ZFR, TMEM65, CAVIN2

Column: pcbi.1010761.s009.xlsx-Endo_GEMs-V220
Genes (27): KIF21B, HSDL1, TSPAN5, SPTBN1, OCLN, TNFAIP3, MED17, DERL3, CD248, KLHL18, KLK5, ATF1, CPM, OTULIN, HSPB1, GALNT1, BAZ2B, RHOBTB3, HES4, CCNY, CTSD, COX7A1, CKLF, GBA2, IRAK3, SERINC2, KPNA2

Column: pcbi.1010761.s009.xlsx-Endo_GEMs-V221
Genes (24): PECAM1, CRIP2, TCAF2, WWTR1, RPRD1B, SENP6, DNASE1, TIA1, PHTF2, GTF2IRD2B, TMEM127, TBC1D9, SPTLC2, PELI1, RPL3, SYNPO, FBF1, IRF9, TBC1D20, DYRK2, PRKCH, IL6, BCAM, RC3H2

Column: pcbi.1010761.s009.xlsx-Endo_GEMs-V222
Genes (28): APOBEC3G, MYBL2, CD55, NPLOC4, PIEZO1, MED16, DNASE1L3, LAMB3, IFITM3, NINL, KLF10, LYL1, EXOC2, KRT6B, APOL2, ABHD14A, SLC27A3, FAM174B, FRY, SMAD3, XBP1, LGMN, PRCP, HDDC3, TTC13, CMTM4, EGFL7, DUOX2

Column: pcbi.1010761.s009.xlsx-Endo_GEMs-V223
Genes (28): MKNK2, SAMD4A, OTUD3, S100A4, PPBP, EGR2, MAFF, SNAPC1, GNG11, TAFA2, CXCL12, CADM1, APOM, MGLL, RCSD1, SMAD5, RNASE2, VCL, VIM, CCDC71L, TP53I11, C5AR1, HILPDA, MDK, MT1G, ABCB1, NR3C1, TOM1

Column: pcbi.1010761.s009.xlsx-Endo_GEMs-V224
Genes (28): ALDH1A3, L1TD1, TSPAN4, CLK4, DBT, CEBPB, TNIP3, CWF19L1, TNFRSF11B, RBM14, CXCL2, PANK4, IER5L, GTSF1, CCDC80, USP33, NNMT, ZNF83, LRP1, BATF3, XIAP, PRKRIP1, BLOC1S6, WDR26, PLXND1, PTPRN2, APOBEC3D, CADM1

Column: pcbi.1010761.s009.xlsx-Endo_GEMs-V225
Genes (23): SEC24A, ZNF585A, TRIOBP, CCL21, MTA2, APOL2, WDFY2, PRMT2IP, HYCC1, PHC2, TOPORS, ADAMDEC1, TUBA1A, NEK4, SCAMP4, CLK4, TYMP, IL24, SEC23A, COL5A2, ZFP90, ZNF284, FGFR1

Column: pcbi.1010761.s009.xlsx-Endo_GEMs-V226
Genes (27): FAP, AMY2B, NBPF9, DICER1, TPPP3, MEF2C, CORO1C, RAB39B, PI16, FAR1, PALMD, GAS7, ODAPH, CDK11B, TMIGD2, TMEM176B, NREP, STAB1, SH2D3C, CXCL11, TRIOBP, MAP1LC3A, PDE6B, C15orf40, CCND1, COL17A1, COG3

Column: pcbi.1010761.s009.xlsx-Endo_GEMs-V227
Genes (28): FST, GOLGA7B, ZFP91, PNPLA8, TBK1, GAS6, ACTR3B, TRIM13, ASGR2, IDO1, TRABD2A, LOXL1, SMCO4, CTBP2, KCNQ1, ATP6V1B2, CREBZF, GATAD2A, LRRC15, DDHD1, IGSF6, CPNE8, EMP2, CLU, USP49, DUSP6, A2M, ZFHX3

Column: pcbi.1010761.s009.xlsx-Endo_GEMs-V228
Genes (28): LAMA4, CDCA7, FAM53B, CSF2RB, SERPINH1, ARMCX5, MALL, RDH11, ACTN1, B4GALT1, NEDD9, GJA4, PDZK1IP1, NAMPT, SYP, PILRA, SETX, KRT81, TUBGCP5, PIGB, POC5, HTRA1, NIPBL, DUSP4, TMEM140, KIF1B, TC2N, CORO1C

Column: pcbi.1010761.s009.xlsx-Endo_GEMs-V229
Genes (28): MUC1, PDP1, PTGER2, UHRF2, RERE, BRICD5, FHL1, CAMKK2, ITPR2, RDH5, HDAC7, PSMA6, TFPI, TNIP3, FAM91A1, ADHFE1, FEM1C, R3HCC1L, C16orf54, TSPAN7, AGO3, MAP7D3, RFLNB, ANKS1B, ROBO4, IGFBP5, NRIP1, NFKB1

Column: pcbi.1010761.s009.xlsx-Endo_GEMs-V230
Genes (28): USP6, ABHD13, ZNF862, CLCN6, PHACTR4, CMIP, VSIG1, PCOLCE, AQP1, SAMD4A, HYAL2, ARSA, NGLY1, SGIP1, STEAP2, KRT16, SMAD1, WIPF3, DEPDC5, ADAMTS4, YTHDF3, HOXD8, TNFAIP2, IRAK3, ZCCHC10, TECPR1, SIGLEC14, PSTPIP2

Column: pcbi.1010761.s009.xlsx-Endo_GEMs-V231
Genes (25): CLASP2, LENG1, EPS15L1, SLC24A1, LAMB2, MTERF1, COL6A1, SIT1, UAP1, ARMCX3, OXR1, NCCRP1, CYTL1, TOPORS, ID3, SMIM14, LAIR2, EMCN, CLK4, SWAP70, CRISPLD2, SERPINH1, TMEM255B, SOD3, DIPK2B
